Paper: PMC7524554
Source: Rummagene, which extracts columns of genes from supplementary tables. Genes are given as human symbols even where the study used another organism, and not in the table's order.

Column: elife-60933-supp1.docx-0-Antigen_Target
Caption: we applied PP-SLIDE to characterize latent cells from HIV-infected individuals, using a CyTOF panel (**Supplementary file 1**)  List of CyTOF antibodies used in the study.Antibodies were either purchased from the indicated vendor or prepared in-house using commercially available MaxPAR conjugation kits per manufacturer’s instructions (Fluidigm)
Genes (25): B3GAT1 CCR5 CCR6 CCR7 CD14 CD19 CD2 CD27 CD28 CD38 CD4 CD69 CD7 CD8A CXCR4 CXCR5 FAS ICOS IL7R ITGAE PTGDR2 SELL TIGIT TNFRSF4 TNFRSF8
